Source: Rummagene, which extracts columns of genes from supplementary tables. Genes are given as human symbols even where the study used another organism, and not in the table's order.

Genes (59): A2M ABR ACSL4 APOH ARF3 ARFGEF2 ASPA BEX1 CRTC1 CRYAB DGKG DVL1 DYRK1A EFTUD2 EIF3K FNTA GABRB1 HMG20A ISCU ITM2B KCNJ10 KCNJ16 KIDINS220 KPNA1 LAMA1 MAGI2 MAPRE1 MTOR MYL9 MYO1B NDUFAF4 NUB1 PCLO PDE4B PFDN1 PLD3 POMC PPP2R2D PPP2R5E PTPN9 RAB10 RAB23 RAB30 RAB33A RAB39A RANBP10 RFX2 SEC61A1 SLC13A5 SLC30A1 SNTB2 SNX1 SQSTM1 SRP72 STRN SYT12 TOM1 UQCRQ USP4
Column: Supplementary_Data5.xlsx-Sheet1-Table_SV_Gene_name_table
Caption: neuronal development activity’ and ‘decreased neurological disease tremor and movement disorder activity’ (Fig. 2B, **Table SIV**)  Gene name table

Paper: PMC7918484
